Paper: PMC11676982
Source: Rummagene, which extracts columns of genes from supplementary tables. Genes are given as human symbols even where the study used another organism, and not in the table's order.

Column: pharmaceutics-16-01581.nxml-Table_1-CYP_Isoforms
Genes (9): CYP1A2, CYP2C8, CYP2D6, CYP2B6, CYP2A6, CYP2C19, CYP2E1, CYP3A4, CYP2C9
